Paper: PMC12162834
Gene lists read by software from the paper's tables and supplementary files (Rummagene). Names were converted to human gene symbols, whatever the organism studied; row order is not kept.

Column: 42003_2025_8160_MOESM5_ESM.pdf-1-LAMB2
Genes (5): LUM, MFGE8, NID1, NID2, VWF
